Paper: PMC6016262
Source: Rummagene, which extracts columns of genes from supplementary tables. Genes are given as human symbols even where the study used another organism, and not in the table's order.

Column: ott-11-3583.nxml--Genes
Caption: the expression levels of MST1R, OCLN and CDH1 in A-375 cells. The results from **Table 3**  Gene expressions of EMT-related genes (totally 84 genes were included for analysis) after H19 knockdown in 1205Lu cell linesMMP2MMP3SNAIL2VIMCDH2EGFRCDH1MST1RCAV2KRT19
Genes (10): CAV2 CDH1 CDH2 EGFR KRT19 MMP2 MMP3 MST1R SNAI2 VIM
